Paper: PMC6193945 (part 1 of 3)
Gene lists read by software from the paper's tables and supplementary files (Rummagene). Names were converted to human gene symbols, whatever the organism studied; row order is not kept.

Column: 41388_2018_357_MOESM4_ESM.xlsx-1D-Supplementary_data_1D_Combined_data_from_expression_of_756_cancer-germ_cell_specific_genes_49_non-cancerous_somatic_tissues_and_33_tumors; 41388_2018_357_MOESM4_ESM.xlsx-1D-Unnamed_63; 41388_2018_357_MOESM4_ESM.xlsx-3A-Supplementary_data_3A_List_of_756_cancer-germ_cell_specific_genes_with_associated_cluster_as_visualized_in_figure_1; 41388_2018_357_MOESM4_ESM.xlsx-10A-Supplementary_data_10A_List_of_756_GC-genes_with_alternative_names_for_finding_overlap_with_similar_studies
Caption: Supplementary Dataset 1
Genes (692): ONECUT2, ZNF670, KIF18A, ZNF646, APLF, ZNF583, BLOC1S3, GPR39, IBA57, IGFLR1, CCDC89, ABCA4, DYNLT2, SNN, ASPM, BFSP1, LIN28B, KCNK13, LIPT1, ZNF713, C5orf24, PRKG2, CSMD3, F11R, NLRP9, RBMXL2, RPP38, IKZF3, SLC44A5, FIRRM, DNAH10, ROPN1, TRIML2, FSIP1, PCDHGB2, SYCP3, ZNF597, IQCH, RAD51B, S100A7A, ZNF395, ZNF280C, ATG10, ZNF483, ARHGEF18, NEMP2, ANKRD36B, FAM78B, ZNF93, ZNF257, RTEL1, WNK3, ZNF718, FAM186B, DNAI4, DNAH9, KCNJ14, CRB1, USP49, NEXMIF, UBE3D, ASB3, TDRD12, ZNF430, DIAPH3, DUSP19, ZNF410, ZNF546, DNAH8, GGTLC2, PRR19, CDKL3, HELB, LCOR, ZNF845, LCA5L, RGPD4, ACAD11, OOEP, TICRR, STEAP1B, MIPOL1, ATP6V1E2, ZSCAN23, ZNF565, ZNF607, GPHRB, ALG10B, ZNF676, BACH2, WNT7A, BEND3, BIRC5, SPC25, MDGA2, SLIT1, PPP1R2B, ZNF626, ZNF557, GDAP2, ZNF572, DNAH5, FOXO3B, ZNF214, DNAH14, MYO3B, C5orf63, RBM12B, POTEM, DNAJC24, ZNF782, ZNF70, RAD51, ARHGAP28, CCDC15, ZNF678, PABPC4L, SCAI, MAP10, TPTE, SUV39H2, CENPK, CNTLN, ORC1, MFSD2B, PDE11A, IL7, HTR7, HSPA1L, HORMAD1, WDPCP, TMPPE, PCDHA1, SLC16A7, ZNF570, IFT70A, MYO16, SHOC1, ZDHHC15, TRAPPC5, ZSCAN5A, ZXDA, CENPA, CCDC18, AK7, CDCA2, RPP14, BEND4, FMN1, C19orf25, DCX, CHRNA7, RGR, FER1L6, KIF6, CFAP20DC, NME9, TMEM140, CRIP1, SPTA1, LSM12, CCDC171, OTUD7A, ZNF490, PCDHGA1, PIWIL2, ELL3, C12orf60, RGPD3, RNF183, ATAD5, ZNF778, MAGEA4, PPAN, ZNF286A, NHEJ1, GDF6, WDR89, SGO2, LHX9, TMED7, FATE1, NCKAP5, NRL, DPEP3, ZNF669, GMNC, BTBD18, ZNF124, CENPI, CEP152, DNASE2B, CLNK, GTSF1, GTPBP10, CCDC148, TTLL9, NAALADL2, ZNF776, TET1, PTGR2, ZNF624, NDUFA7, ALK, RAPGEF6, IGF2BP1, TRIM71, TRMT10A, LRRC8D, N4BP2, RAD51AP1, NDUFA2, CSMD2, DMC1, UMODL1, MYO3A, SIGLEC5, TEDC2, POLQ, F2RL2, DCAF4L2, RANBP17, TAF4B, TKTL1, DDX47, COL10A1, KCNA3, KIAA1549, CIP2A, ZNF774, CHRNB4, IGLL1, HDGFL1, PRPH2, IER3IP1, TMEM217, TCEAL1, DGKH, PCDHGB1, ZNF587, FBXO5, DNAJC28, NUP62, ZNF683, DTWD2, ZYG11A, PKD1L1, MINDY4, ZNF367, TRIQK, CACNA2D4, ZNF578, RUMY1, PRAP1, ZNF681, IL4I1, ZNF229, HDIP1, MED12L, ZNF227, HUNK, UQCR11, COL20A1, DTL, RAD54B, CCDC7, MCMDC2, LIPT2, KNL1, PCDH15, ZNF492, ZNG1F, WDHD1, NSUN3, KCNMB2, KIF14, TTK, ZNF805, ZNF573, CD101, PAPPA2, ABCC11, ROPN1B, CKAP2L, SDHAF2, ZRANB3, SLC24A4, FOXD1, ZNF215, ZNF425, MMS22L, GATC, ZNF460, TVP23C, NEK2, VPS33A, DNAJC5B, CHURC1, HMMR, DPH6, PARPBP, LEMD1, ARMC3, MEX3A, TAF1A, GDF5, MTNAP1, ADAMTS6, TIPIN, ZNF264, TNFSF4, ZNF223, PCDHA10, SPRN, C17orf67, RBM4, MRPS17, ETFRF1, KLHL11, ANO2, MAGEB2, TSSK3, TIRAP, ZNF560, GSTCD, ERCC8, NDUFA11, ZNF660, GK3, GINS4, IQUB, CFAP210, GRIN3A, ZNF43, KIF20B, ZNF611, SPATA31G1, ZNF208, PABIR3, EME1, EDAR, GRM8, C7orf57, ISY1, ASXL3, HS6ST3, TRPM3, CFAP298, RBL1, SLC24A5, CCDC150, SENP8, POLE2, ANG, AFG1L, DNAAF10, EXO1, C9orf85, BRIP1, CCL17, ZNF677, NRG1, LUZP4, SVOPL, CENPO, INSRR, CLUL1, KIF9, SLC60A2, PCDHA6, ITPRIPL1, M1AP, CDC25C, CDKN3, CBX2, ZBTB37, ZNF112, GTSE1, GP1BA, WDR49, C18orf54, SIM1, NLRP7, AUNIP, PCDHB9, DNAH2, CENPL, KIF24, ARL17A, KCNMB3, NLGN1, FBXO10, ESPNL, KIF4A, IL12RB2, CCDC170, SYT10, ZNF568, SLCO4C1, SLC38A9, B3GNT5, ZNF813, MAGEA3, ZNF169, PRSS21, SOX1, AMER1, ITIH4, MGAT4C, MRPL30, PDP2, C1orf94, BEAN1, NKAPD1, CXCL11, ZNF23, RBM34, SLC10A7, ADORA2A, NACA2, CERS1, PCDHGA4, FOXP3, ZNF709, SPDYE3, PAK6, ABRAXAS1, PABPC3, VRTN, SOX3, TRIM16, KIF15, PCDHA4, TBATA, SDK2, ZNF19, USH2A, DEPDC1, C7orf25, ZNF564, UBE2V1, PCDHAC1, TRPM1, ZNF81, PCDHB6, ZNF233, C11orf96, ACVR2B, CEP57L1, SAMD3, LRRC37A2, SAC3D1, L1TD1, LIN28A, ZFP37, PAPPA, DPPA4, ZNF525, ZNF469, RAD54L, GINS1, ZNF230, KICS2, ZSCAN20, ALG10, ZNF555, LRRC27, CILP2, SKA1, SEC16B, TMPRSS9, ZNF610, MAGEB1, SPDYE1, ZFP42, ZNF85, SYN3, SKIDA1, RIMBP3, CCSER1, SKA3, SLC22A16, C11orf71, AK9, CDC25A, ATP6V0C, LRFN4, TNFSF11, TESMIN, ZNF98, ZNF501, ZNF268, CYB5R5, ZNF668, RAD9B, RAG1, LRAT, PTPRQ, PCDHB13, ERCC6L, SLC35A1, DPPA2, ZNF879, EFCAB11, BPIFA1, ZBTB3, SLC45A2, PRAME, LCORL, CRCP, PTRH1, CCDC152, CCDC144A, CCDC73, MPL, CLEC12B, STXBP4, CHRNA5, ZNF790, MSTN, ZNF527, VAMP2, PGAM5, ZKSCAN2, TRPV1, RNF32, ZNF714, ZNF620, CCT6B, OAZ3, ZNF675, ZNF548, DCHS2, UCN2, FAHD1, TAFA3, TRAPPC9, CTCFL, ZBTB8A, STIL, ZNF225, RNF169, ESR2, ZNF559, RIIAD1, CFAP263, ZNF799, TDRD1, TBC1D7, DEPDC1B, TRIM59, KRTAP5-8, C1orf226, DDX43, MBD3, PLD6, SCML2, CORO7, MED26, KIAA0825, ZNF280B, CENPP, CHRM3, ENAM, NEDD8, MTFR2, C5orf34, C1QL4, SOX6, DNAJB13, MND1, SLC4A5, ZNF571, AFG2A, ZNF763, NEIL3, KCNH5, RFX8, PCDHA3, SLX4IP, ACSM1, RBM7, BBS1, CEP128, VASH2, KIAA1210, HMGA2, PIK3R2, TIGD7, PGBD4, ACOXL, ZNF619, SLC2A14, FAM9C, PCDHB2, PRR11, ZFP69, CENPE, RABGEF1, ETFBKMT, CHEK1, TATDN2, PLEKHM3, ARHGAP11A, ZNF701, FANCA, TDRD5, ZNF717, ZNF324B, KDM4D, ZBTB20, PRORP, TECTA, SLC35D4, CCDC138, SMC1B, SYCP2L, CCDC122, BRDT, SGO1, XRCC2, ARRDC5, NOTUM, ZNF716, NCAPG2, ZNG1A, IGF2BP3, ZNF407, FAM90A1, HARBI1, TRDMT1, STK31, ZNF485, FRMPD1, ZNF765, ZNF358, BRCA2, HROB, MCM10, E2F7, ASB14, CDRT4, ADAMTS17, IRAK1BP1, ABCA13, CLSPN, AKAP3, ZNF284, VKORC1, PSMA2, SIAH1, CNKSR3, MTCL3, ART5, ZNF221, PLK4, USP37, ZNF2, EFCAB6, ARHGAP11B, RIBC2, CFAP418, FANCM, DNAH7, MIA2, SLC6A2, ZKSCAN3, CMTM1, RAG2, SARS2, BCKDHA, MYH15, ZNF749, SYT14, POLR2M, PCDHB3, ZNF543, ZNF696, KIAA1328, KLK15, DNAH11, METTL21A, ANKAR, ESCO2, L3MBTL4, LMX1B, ZNF311, ZNF391, USP51, GABRG3, LRP1B, ACTRT3

Column: 41388_2018_357_MOESM4_ESM.xlsx-1D-Unnamed_6; 41388_2018_357_MOESM4_ESM.xlsx-1D-Unnamed_13
Caption: Supplementary Dataset 1
Genes (693): ZSCAN23, DCHS2, C7orf25, ZNF208, HDGFL1, ZNF407, ZNF763, CCDC148, ZNF845, IGFLR1, ZNF683, ARHGAP28, FANCM, SLX4IP, GINS1, GP1BA, DNASE2B, CLEC12B, EXO1, SPTA1, LCA5L, C19orf25, DPPA2, C1orf94, RFX8, UMODL1, NME9, KCNJ14, DNAH2, SLC45A2, KIAA1549, ZNF718, RAD51B, ZNF790, IGF2BP1, FRMPD1, HMMR, CENPP, CBX2, SVOPL, MINDY4, NHEJ1, SDHAF2, MAGEA3, ARHGEF18, C5orf63, CCDC122, ZDHHC15, CEP57L1, C9orf85, KIAA0825, ZNF358, PSMA2, CXCL11, SMC1B, ZNF230, LUZP4, SHOC1, LIN28A, ZNF559, GABRG3, SLC35A1, ROPN1B, KIF14, CCDC144A, DPEP3, ART5, L1TD1, TRPV1, POLE2, PCDHA1, ROPN1, WDHD1, TBC1D7, DNAJC5B, CFAP263, KNL1, AFG2A, UBE2V1, IL12RB2, NLGN1, TCEAL1, TRDMT1, GRIN3A, ZNF624, E2F7, ADAMTS6, TRIM71, IER3IP1, ZNF286A, PCDHB9, RTEL1, TESMIN, DCAF4L2, WNK3, CCDC170, PRAP1, PGBD4, PCDHA6, SLC60A2, ZNF543, ZRANB3, C7orf57, ESR2, CEP152, ZNF879, PPAN, VASH2, MIPOL1, L3MBTL4, NDUFA7, NAALADL2, CCDC7, ACSM1, DTL, RAG2, CCDC18, CCDC152, ZNF93, ZNF284, ZNF620, PCDHB13, CCSER1, LRRC37A2, AMER1, RGPD3, BEND4, SNN, PCDHB2, ZNF709, GTSF1, TRIM16, CRCP, MEX3A, C18orf54, KRTAP5-8, ANKAR, CCDC138, FSIP1, TRAPPC5, ZNF782, DNAI4, LIPT1, C17orf67, BFSP1, PCDHA4, BEAN1, CDC25C, ACVR2B, ZNF469, CHURC1, FNDC3A, CEP128, SPC25, DNAH7, PCDHGA1, ZNF214, ZNF229, NEIL3, ZNF70, TIPIN, ZFP42, ZNF714, BIRC5, ELL3, CNKSR3, PCDHA3, ZNF646, ZNF268, ACAD11, DYNLT2, PLD6, PIK3R2, MAGEB2, DIAPH3, SLC38A9, RAPGEF6, CKAP2L, PCDHGB1, ARMC3, ETFRF1, RNF32, ZNF367, PCDHGB2, CENPE, NLRP7, BACH2, CCDC89, AKAP3, MAGEB1, ZNF597, KIF6, B3GNT5, RGPD4, N4BP2, ZBTB37, CHEK1, CHRNA7, DDX47, ZNF124, TMPRSS9, RNF169, ANKRD36B, C12orf60, CSMD2, SPATA31G1, GTSE1, NCAPG2, OAZ3, ZSCAN20, NUP62, HTR7, CCT6B, PCDHA10, MND1, RANBP17, SAMD3, ZNF257, IL4I1, PAK6, STXBP4, DDX43, SGO2, F11R, TEDC2, ZFP69, CLSPN, MCMDC2, ZNF696, TRPM1, EFCAB6, FBXO5, TRIML2, ZNG1F, CILP2, KIF18A, TATDN2, ZNF2, ZNF573, ZKSCAN3, FBXO10, HARBI1, CDKN3, HS6ST3, IGF2BP3, ZNF813, VKORC1, IGLL1, ZNF85, PRAME, RGR, BEND3, LRFN4, RIIAD1, MDGA2, CENPK, RBM34, SPDYE3, ZBTB3, ZNF483, TDRD12, UQCR11, OOEP, CYB5R5, TVP23C, MYH15, GATC, HUNK, ALG10B, UCN2, NRG1, M1AP, STEAP1B, CHRM3, FAM186B, TTK, SYCP2L, TRPM3, ZNF776, STK31, ERCC6L, PCDHB3, CERS1, ZNF713, SCML2, SLC10A7, FAM9C, ZNF527, VRTN, NDUFA11, SLC35D4, FANCA, LIN28B, MYO3A, TAF4B, NEXMIF, ACOXL, TNFSF11, ZNF570, PIWIL2, CENPA, SARS2, SPRN, ZNF583, ZNF568, PDP2, TRIQK, POLR2M, ZFP37, C1orf226, GPR39, PCDHB6, SIAH1, DNAH5, ZNF626, WDR89, PGAM5, BPIFA1, ZNF169, ZNG1A, PDE11A, CHRNB4, IL7, S100A7A, KIF20B, ORC1, FAHD1, SGO1, ZXDA, RNF183, TICRR, USP49, ASB3, PAPPA, WDPCP, MRPS17, ZNF717, MGAT4C, AK7, CFAP210, FAM78B, ZNF578, RABGEF1, TAFA3, EDAR, KCNMB3, FAM90A1, ZNF460, KLHL11, RIMBP3, KIF9, ZNF749, RAD51AP1, ZNF610, C11orf96, ARL17A, DNAJC28, RAG1, SPDYE1, FATE1, HELB, PCDHGA4, ZNF391, ZNF280B, AFG1L, NEK2, ZNF668, ALG10, SKIDA1, SKA3, TNFSF4, IRAK1BP1, TMEM140, ZNF660, PTGR2, ZNF571, ZNF525, FOXP3, ZNF233, DPPA4, LRRC8D, ZNF492, C5orf34, HROB, IFT70A, C11orf71, ZNF778, ZNF557, KIAA1328, SIGLEC5, SYN3, DUSP19, DNAJC24, KIF24, ZNF555, CSMD3, ATP6V1E2, TMPPE, TDRD5, LRAT, CTCFL, TRMT10A, MTFR2, MMS22L, SLC6A2, NDUFA2, CORO7, PRSS21, ANG, PTPRQ, GRM8, TMEM217, ABRAXAS1, BRIP1, SOX1, TTLL9, ZNF23, TDRD1, SYT10, SLCO4C1, ZNF19, SENP8, MRPL30, KIF15, PCDH15, METTL21A, MAGEA4, VPS33A, DNAH14, NKAPD1, KCNMB2, ARHGAP11A, GDF6, IQCH, SLC44A5, RUMY1, ZNF681, ZNF425, SDK2, PABPC4L, POTEM, PCDHAC1, ACTRT3, PTRH1, SLC24A4, GGTLC2, WDR49, DNAAF10, ZKSCAN2, MAP10, OTUD7A, ZNF572, TMED7, IKZF3, ZNF677, DNAH11, ZNF395, TSSK3, KCNH5, PRORP, RPP38, TIGD7, PPP1R2B, BLOC1S3, ZNF564, DEPDC1, ZNF225, KDM4D, FIRRM, CLUL1, IBA57, TET1, PRPH2, CMTM1, C1QL4, RIBC2, ZNF678, ITIH4, TIRAP, ABCA13, TECTA, NRL, CRB1, ATG10, GK3, DTWD2, ALK, CCDC15, FER1L6, ZNF676, DNAH10, DEPDC1B, ZNF669, ADAMTS17, SKA1, CCDC150, RAD54L, ATAD5, TBATA, BTBD18, ZNF215, ZNF501, DNAH8, LCORL, RAD9B, DCX, RBM12B, ZNF43, MYO16, USH2A, CFAP298, ZNF311, BCKDHA, ABCA4, COL10A1, ARRDC5, TKTL1, ZNF607, AUNIP, TPTE, ESCO2, GDF5, ZNF560, ADORA2A, VAMP2, CDRT4, HORMAD1, CLNK, RBM7, ASB14, DMC1, CDKL3, GINS4, MTCL3, BRCA2, MFSD2B, PABPC3, NCKAP5, ZNF670, ZNF546, SIM1, PRR11, CENPO, SLC2A14, SEC16B, MTNAP1, MSTN, ANO2, KCNA3, F2RL2, ZNF611, RAD51, ZNF587, DGKH, PRR19, NSUN3, ZNF619, ZNF280C, RBM4, ZNF264, AK9, FOXD1, ESPNL, C5orf24, FMN1, ISY1, MIA2, ASPM, DNAJB13, ZNF716, ERCC8, ATP6V0C, ZNF485, KIF4A, MPL, LSM12, RBMXL2, LHX9, ZYG11A, ZNF410, ZNF774, HMGA2, USP37, CHRNA5, DNAH9, ZNF223, MYO3B, SLC24A5, ZNF227, CACNA2D4, CCDC73, ITPRIPL1, CDC25A, CFAP20DC, PKD1L1, LIPT2, ZNF565, XRCC2, EME1, CD101, RBL1, CENPI, ASXL3, NOTUM, ENAM, SAC3D1, ZNF675, FOXO3B, RPP14, TRAPPC9, CNTLN, ZNF805, TAF1A, ZNF112, SLIT1, NEMP2, UBE3D, CENPL, PRKG2, MED26, GMNC, CCL17, CCDC171, ARHGAP11B, ZBTB8A, LRRC27, ZNF765, LCOR, INSRR, DPH6, BBS1, COL20A1, RAD54B, LRP1B, ABCC11, SLC16A7, TRIM59, GSTCD, ZNF430, IQUB, SUV39H2, CDCA2, ZNF324B, SLC22A16, MBD3, SYCP3, KCNK13, MED12L, SOX6, ZNF490, HDIP1, PARPBP, PAPPA2, NLRP9, PLEKHM3, SCAI, ONECUT2, STIL, WNT7A, CRIP1, ZSCAN5A, PLK4, SOX3, GPHRB, NACA2, MCM10, CIP2A, SYT14, ZNF799, KLK15, EFCAB11, ZNF221, ZNF81, KICS2, GTPBP10, ZBTB20, POLQ, NEDD8, SLC4A5, ZNF701, CFAP418, HSPA1L, PABIR3, BRDT, LMX1B, USP51, ETFBKMT, KIAA1210, ZNF98, ZNF548, LEMD1, APLF, GDAP2

Column: 41388_2018_357_MOESM4_ESM.xlsx-2-Supplementary_data_2_GC-genes_with_high_expression_in_testicular_germ_cell_tumors_n_45
Caption: Supplementary Dataset 1
Genes (43): DNAH10, PKD1L1, ZNF391, ZNF98, HDGFL1, FAM9C, TDRD12, DCAF4L2, C12orf60, LUZP4, VRTN, LIN28A, UMODL1, ZNF492, RBMXL2, NLRP9, ZFP42, ACOXL, DDX43, OOEP, DMC1, DPPA2, SYCP3, HORMAD1, BRDT, TKTL1, ZNF716, ANO2, ZNF676, ZNF597, TRIML2, SYCP2L, NLRP7, PIWIL2, MAGEB1, STK31, DNAJC28, ZNF560, FAM90A1, DPEP3, MAGEB2, TRIM71, TPTE

Column: 41388_2018_357_MOESM4_ESM.xlsx-4A-Supplementary_data_4A_Putative_cell_surface_proteins_encoding_genes_n_17; 41388_2018_357_MOESM4_ESM.xlsx-4A-Unnamed_64
Caption: Supplementary Dataset 1
Genes (17): LRFN4, GP1BA, IGLL1, NLGN1, TRPV1, WNT7A, CHRNA7, IL12RB2, PLK4, NRG1, SLC6A2, HMMR, TNFSF4, UMODL1, CLEC12B, MPL, KCNH5

Column: 41388_2018_357_MOESM4_ESM.xlsx-4A-Unnamed_7; 41388_2018_357_MOESM4_ESM.xlsx-4A-Unnamed_14
Caption: Supplementary Dataset 1
Genes (18): WNT7A, KCNH5, PLK4, FNDC3A, UMODL1, NLGN1, TRPV1, LRFN4, SLC6A2, CHRNA7, TNFSF4, HMMR, MPL, CLEC12B, NRG1, IGLL1, GP1BA, IL12RB2

Column: 41388_2018_357_MOESM4_ESM.xlsx-5A-Supplementary_data_5A_Cancer-germ_cell_specific_genes_that_are_not_detected_in_whole_testis_tissue_n_334
Caption: Supplementary Dataset 1
Genes (303): ZNF559, GRM8, IER3IP1, GDF6, DNAH9, PKD1L1, MBD3, ZXDA, ELL3, ZNF268, ZNF284, ZNF221, BACH2, ZNF717, ZNF425, NLGN1, ZNF395, TRIM59, RBM34, PCDHB6, ZNF714, NDUFA2, NEDD8, ZNF573, ZNF763, ZNF716, CRIP1, C19orf25, C11orf71, COL10A1, ENAM, SOX1, ZNF805, MYO16, DDX47, RTEL1, RNF169, UCN2, ZNF214, CXCL11, CYB5R5, FAM90A1, PSMA2, TRPM1, TRIQK, USP49, NEXMIF, CORO7, BCKDHA, ZNF223, PTPRQ, ZNF469, MPL, EDAR, ZNF23, ZNF799, LCOR, ZNF583, SLC4A5, PCDHA10, ABCA13, CD101, SYT10, FOXO3B, ALK, STXBP4, DTWD2, ZNF709, ZNF483, SCAI, SIM1, ZNF257, ZNF501, ZNF492, PRKG2, DNAAF10, PGAM5, NME9, MYH15, KIAA1549, ETFBKMT, CHRM3, RIIAD1, FOXD1, ZNF626, MED26, SLC35A1, MYO3B, ZNF358, ZNF578, PCDHB9, DCHS2, ACAD11, CSMD2, VKORC1, BTBD18, BEAN1, UBE3D, ZNF229, CEP128, RABGEF1, UQCR11, ZNF611, ZNF410, SNN, ZNF112, IGFLR1, FBXO10, ZNF776, GABRG3, MIA2, GPR39, PCDHA6, ESR2, TMED7, LRRC8D, ABCC11, KCNH5, TVP23C, NDUFA11, PCDHA1, LCORL, MDGA2, DUSP19, ZNF681, USP51, ARHGEF18, MRPS17, PTRH1, ONECUT2, LHX9, RPP14, KIF6, APLF, TECTA, BBS1, ZBTB8A, GRIN3A, NHEJ1, UMODL1, ZNF169, GP1BA, TRDMT1, ZNF208, KCNMB3, DNASE2B, PCDHGB1, ZNF678, SARS2, C11orf96, C7orf25, DNAH11, TIGD7, C7orf57, MTCL3, PABPC4L, ZNF230, LIN28B, MRPL30, ZSCAN20, POTEM, PTGR2, MFSD2B, SPTA1, B3GNT5, PCDHGA4, TRAPPC9, LRRC37A2, LIPT1, SKIDA1, RBM4, TRIM16, SLC24A5, PCDHAC1, RAD51B, HUNK, PPAN, ADORA2A, SLC24A4, CCDC73, PCDHGA1, ZNG1A, ZNF286A, CHURC1, ZNF587, SYT14, ZNF571, ZNF225, PIK3R2, MAP10, GPHRB, ZDHHC15, CRB1, ATP6V0C, PCDH15, LRAT, PAK6, ZNF233, KCNJ14, KIAA0825, LMX1B, PCDHB13, ZNF568, ZNF460, S100A7A, ZSCAN23, NAALADL2, ITIH4, KCNMB2, DGKH, USH2A, ANG, ZNF774, ACOXL, PLEKHM3, F11R, PAPPA2, ZNF749, LRP1B, MIPOL1, CFAP298, CNKSR3, SLIT1, SLX4IP, ZNF215, ZRANB3, SDHAF2, ZNF81, TRPV1, CCDC148, SLC45A2, VAMP2, HS6ST3, RBM7, MSTN, CSMD3, ZNF527, SAMD3, ESPNL, ACVR2B, TMEM140, ZNF696, ZNF713, ZNF660, PCDHA4, PCDHA3, ETFRF1, ASB3, TIRAP, PRORP, ANKRD36B, SPRN, DCX, TET1, CFAP418, CCDC144A, POLR2M, SEC16B, ZNG1F, CLUL1, FOXP3, ABCA4, C5orf24, SLCO4C1, PDE11A, ANO2, DPH6, CCSER1, NRG1, TRPM3, ZNF813, ZKSCAN3, ASB14, TMPPE, WDPCP, FAM9C, FAHD1, WNT7A, LRFN4, RAG2, PCDHGB2, ZNF564, ZNF548, SYN3, DNAH5, WDR49, ZNF701, TCEAL1, NCKAP5, C1orf226, TRIML2, GMNC, RGR, F2RL2, BLOC1S3, ARL17A, CRCP, ISY1, ZNF490, RAG1, BEND3, GATC, MED12L

Column: 41388_2018_357_MOESM4_ESM.xlsx-6-Supplementary_data_6_Validation_of_exlusive_expression_on_the_protein_level_of_49_GC-genes
Caption: Supplementary Dataset 1
Genes (47): KIAA1210, SUV39H2, IGF2BP1, AKAP3, PAPPA, LRRC37A2, EME1, FATE1, ZNF546, MAGEA4, DNAH2, RIIAD1, ZNF709, SLC2A14, SGO2, TTK, DPPA4, RAD51, HMMR, SDK2, TPTE, MAGEB1, DMC1, AUNIP, KIF18A, KNL1, GGTLC2, RBMXL2, DPEP3, HORMAD1, HDGFL1, IL4I1, SMC1B, PAPPA2, HSPA1L, ARMC3, CFAP263, PRSS21, SYCP3, LIN28B, TKTL1, LUZP4, ABCC11, CTCFL, ARHGAP28, RIMBP3, STK31

Column: 41388_2018_357_MOESM4_ESM.xlsx-7A-Unnamed_5; 41388_2018_357_MOESM4_ESM.xlsx-7A-Unnamed_12
Caption: Supplementary Dataset 1
Genes (615): EGLN2, PTRH1, NME1-NME2, NDUFA11, TRDMT1, DNAH9, ESR2, ALX1, DDTL, SIM1, IL12RB2, ITIH4, CENPP, APLF, TMED7, ZNF395, LY6G6D, BCKDHA, RTL1, DLX4, CRB1, MMP13, CRCP, SULT1A3, FOXI3, SEMA3E, ZNF469, IBSP, FOXO3B, POLQ, CXCL11, MGAT4C, ACVR2B, SERPINA9, ZNF587, ZNF81, C17orf67, KIF14, SLIT1, MYCBP, ZNF564, GDF3, VKORC1, BLOC1S3, CCL4L1, BFSP2, NANOG, QRFPR, ZNF774, ZNF701, SEC16B, AMZ1, PCDHGA1, KHDC3L, CFC1B, RGPD1, SLC45A2, ABCC11, ACOXL, ZNF845, B3GNT5, ZNF169, PCDHA1, NME9, GDF6, FOXP3, IGF2BP3, ZNF813, NBPF11, C9orf85, S100Z, CENPI, TLX2, FBXL8, SARS2, DPPA3, TRPC5, FAM90A1, CD1E, PRSS57, MTCL3, NLGN4Y, UFSP1, LCOR, ZNF214, ZNF23, SAMD3, TMEFF1, SIGLEC5, MRPL30, C11orf71, ZNF257, KCNB2, DNTT, TCEANC, MSTN, GOLGA6L10, POTEM, KLRC2, CLNK, C1orf74, NEXMIF, RBM34, RABGEF1, C1orf226, SP8, MAGED4B, LIPT1, ZNG1A, MBD3, WDR89, LRFN4, SLC24A5, DCX, ZSCAN20, TMPPE, ZNF114, MAP10, DCHS2, ZNF681, SLC18A1, ITIH6, GBGT1, C7orf25, DMRTA2, KCNH5, ZNF718, TMEM236, PCDHA3, ACAD11, KIAA1549, C19orf25, GPRC6A, CMKLR2, BIVM, ZNF620, PCDHGB1, ZNF324B, CCDC73, SLC10A7, ZNF527, IGFLR1, PCDH15, MOB4, PCDHB6, ZFP69B, CCSER1, NAALADL2, KREMEN2, TET1, CYP7A1, ST8SIA2, ASB14, LCORL, TNFSF15, ZNF571, ZNF227, KIF4A, C5orf24, S100A7A, ZNF831, ALK, FANCB, ZNF860, SLCO5A1, PRORP, DNAH11, ZNF286A, USP49, ZDHHC15, TRAPPC9, ADAMTS6, ZNF223, TSPAN10, TICAM2, HUNK, PRR11, ZNF490, ZNF716, PABPC4L, ZNF658, WNT7A, SLCO4C1, ZNF177, KLRC3, HOXA9, NUTM2A, AP3S2, SKIDA1, TNFSF11, ZNG1F, CCL22, AP1S3, ZNF559, CLUL1, VTN, MED12L, HMX1, MYO16, ZNF611, UBE2V1, DPPA5, HMGA2, NEDD8, ADORA2A, DBX2, SYN3, ALG10, ARHGEF18, GOLGA6L9, FOXD1, UBE3D, NHLRC1, ZNF268, AMY1A, TIFAB, THSD7B, CNTNAP5, CD1B, GTPBP10, PCDHGB2, ZNF492, SLX1B, CEP128, NPR3, FOXH1, ZNF98, SOX11, DTWD2, ALPG, ELL3, RAB42, ZSCAN23, PCDHA6, HTRA4, ANKRD36B, LRRC8E, DMRTC1B, ZNF229, COL10A1, XAGE1B, C11orf52, SLFN12L, KIAA0825, ZNF573, TRPM3, BLOC1S5, NLGN1, IL7, HAVCR1, NLRP9, LPAR4, LIN28B, PCDHAC1, NDUFA2, ZNF225, LHX9, THEMIS, GRIN3A, CCDC144A, GPR39, FBN3, SPDYE6, PTH2R, ZNF799, DCSTAMP, RGPD5, PCDHB8, SLC25A53, CFAP418, LRP1B, HAPLN1, ARL17A, SLC24A4, TRPV1, CTAGE4, CYB5R5, ACTR3C, ZNF696, INSM2, ZNF491, RGR, GMNC, CHST4, RBM4, PRDM14, KICS2, RHAG, CENPA, BORCS8-MEF2B, BDKRB1, BEAN1, ISY1, RTEL1, TTC24, RNF169, ZNF215, RGS13, PTGR2, PAK6, TMEM140, UCN2, DGKH, FOXI2, ZNF805, LRRC37A2, IER3IP1, TMSB4Y, KCNA3, METTL21A, MINDY4, SGK3, ESPNL, ABCA4, BTBD17, PCDHGA4, DNAH5, CHRM3, SSX4, MDGA2, ZNF773, VRTN, ABCA13, MYO3B, SPTA1, NPIPB5, GIP, RAD54B, TIGD7, ZNF501, CD70, MIPOL1, SOX1, PCDHB13, PSG5, ERCC6L, ATP6V0C, CXCR5, ZNF230, LMX1B, ZBTB12, PNMA6A, GDF5, HSD3B1, RBM7, KCNJ14, WDPCP, RPE65, SLC4A5, PCDHA10, PTPRQ, TRIM34, ZNF221, PGCKA1, MYH15, FAM9C, ZNF233, KRTAP5-8, TLR7, ZNF557, SPC25, ZNF20, ZNF483, SPINK13, TCEAL1, BACH2, TBC1D3, CCL3L1, DNMT3L, ATP12A, KCNMB2, SLC35A1, ULBP3, GRM8, USH2A, TRPM1, KCNMB3, ZNF460, ANKFN1, SPDYE8, PDP2, POLR2M, NUTM2D, FAHD1, DPH6, POU5F1B, MMP10, CLEC5A, PIK3R2, CSMD2, ZNF93, PARPBP, BPIFA1, ENAM, ZSCAN10, B3GAT2, TRIML2, KIF6, CNKSR3, ZNF583, TLL2, ZNF425, ETFRF1, GATC, ZNF674, FBXO10, NCKAP5, ZNF695, ZNF678, ZNF776, ZNF284, TNFSF4, SNN, PIMREG, RPP14, HOXA1, AFP, VAMP2, SCAI, USP51, C7orf57, GALR1, RGPD6, FGF19, WDR49, ZNF283, MPL, HELB, PPAN, H4C14, TVP23C, POLE2, PAX1, CRPPA, ANO2, ASB3, MFSD2B, CRIP1, DNASE2B, CHURC1, ZNF548, SPRN, S100A5, PLEKHM3, PHOX2A, ALG10B, ZFP42, ZNF670, TECTA, UGT2B11, C11orf96, OR51E1, RAD51B, OXGR1, ZNF714, PCDHGA5, ZRANB3, ZKSCAN3, HEPHL1, ZNF578, MKRN3, MTFP1, STXBP4, RUMY4, LRRC8D, MRPS17, CHRNA5, CLDN6, TRIM16, ISM2, SPNS3, SVOPL, NHEJ1, CHIT1, PKD1L1, CCL17, SYT14, TERT, ZNF410, CD80, SDHAF2, PTCD1, ENPP7, PTCHD4, MED26, PGAM5, ZNF430, CTAGE15, HNRNPH2, ABCB5, ZFP37, E2F7, F2RL2, RAG1, PCDHB9, RPL36A, CHRFAM7A, PAPPA2, DNAAF10, UMODL1, GP1BA, BRCA2, RIIAD1, RAB6C, PSMA2, ZNF763, KIF25, LGSN, PHOX2B, PDE11A, HYAL4, LIM2, SYT10, CCDC122, FAM78B, CORO7, PCDH11X, MSH5, DUSP19, NODAL, CD101, B3GNT4, SHISAL2A, AICDA, ZNF660, ETFBKMT, PCDHGA7, NUTM2G, NEIL3, SERF1A, IKZF3, ZNF626, RD3, NKAPD1, IFNG, ONECUT2, PCDHGB4, PLCXD2, DDX47, PSMB11, H3C6, TBC1D7, PALM2AKAP2, CFAP298, PAPPA, CST2, NBL1, CR1L, F11R, RBM12B, GABRG3, STEAP1B, FCRLB, ERVFRD-1, INSYN2B, ZNF358, RUMY2, TIRAP, ATAD5, ZNF709, EDAR, RUMY1, ZNF619, TICRR, CSMD3, TRIM59, ZXDA, KCNG4, FEV, ZNF717, BEND3, ANG, CCDC148, FAM156A, PNMA8B, RAG2, ARHGAP11B, CHRNA7, TRIQK, BTBD18, RLN1, ARHGAP8, ZNF749, MAGED4, NOXO1, MCM10, SCLY, MIA2, ICOS, TNFRSF9, ESCO2, N4BP2, LRAT, ZNF208, FAM111B, LIMS3, ZBTB8A, SLX4IP, PRKG2, PCDHA4, PSG4, ZNF112, BBS1, TRAT1, ZNF713, ZNF534, FNDC3A, UQCR11, NRG1, ZNF568, CNGA1, FBXO5, HS6ST3, GPHRB, SLC35D4

Column: 41388_2018_357_MOESM4_ESM.xlsx-7A-Unnamed_66
Caption: Supplementary Dataset 1
Genes (614): ZNF208, CHRM3, DNAH11, TLR7, ZNF860, SPC25, HELB, UCN2, ABCB5, ETFRF1, ZXDA, ZNF112, DNAH5, ZNF81, BRCA2, ZNF230, FEV, KLRC2, ZNF23, HSD3B1, TLX2, C1orf226, SERF1A, APLF, PDP2, FOXO3B, PRSS57, ZNF573, MYCBP, RTL1, PGAM5, SAMD3, NLGN1, POTEM, PCDH11X, BEAN1, NEDD8, SLC24A4, ULBP3, MIA2, C7orf57, PIMREG, ZNF660, LIN28B, SLC10A7, CENPP, SLC35D4, FOXD1, RGPD6, CLDN6, HMX1, BTBD18, GPR39, RBM12B, ZNF492, ZNF284, PCDHGB2, CLUL1, RAD54B, NHEJ1, PHOX2A, PCDHB6, B3GAT2, LIMS3, N4BP2, TMEM236, NODAL, TNFSF15, KIF6, FOXI3, UFSP1, ZFP37, ARHGAP8, MRPL30, ZNF674, ZNF268, ZNF548, KHDC3L, TRIM16, RAG1, CYB5R5, AFP, LCORL, KIAA1549, UBE2V1, MTFP1, ZNF527, ALPG, PCDHGA5, NHLRC1, CRIP1, KCNB2, DPPA3, FCRLB, ZNF229, HNRNPH2, SNN, DLX4, PLEKHM3, OXGR1, TNFSF11, ZKSCAN3, MCM10, ISM2, NAALADL2, SPRN, ACOXL, MED26, RPP14, NUTM2A, KCNJ14, DMRTC1B, PCDHGA1, CD80, ADORA2A, RNF169, NME1-NME2, SPDYE8, TNFSF4, SYT14, C11orf71, ZNF805, E2F7, C7orf25, HAVCR1, FBXO5, F2RL2, SOX11, PRDM14, ZNF709, ABCC11, PCDHA4, CR1L, PARPBP, HOXA1, ZSCAN23, POLE2, ZNF225, ZNF763, TMSB4Y, BTBD17, GDF6, NBPF11, PRR11, TIGD7, PAK6, IGF2BP3, ZNF776, LRRC8E, CNGA1, SIGLEC5, F11R, PLCXD2, PTRH1, RGS13, ZNF227, IL7, ZNF831, RAG2, MBD3, SVOPL, ASB14, SLX4IP, PAPPA, ERCC6L, HMGA2, ONECUT2, MMP10, ESR2, PSMA2, LCOR, ACAD11, RAD51B, GDF3, NOXO1, MTCL3, VRTN, DNAH9, FAM156A, CHIT1, RHAG, RBM7, SERPINA9, CCSER1, ZNF611, PABPC4L, USH2A, CTAGE15, SLC25A53, BLOC1S3, GOLGA6L10, ZRANB3, ZNF214, FOXH1, ARHGAP11B, CNTNAP5, NCKAP5, ZNF469, MYO16, ZSCAN10, LHX9, LPAR4, CRB1, C1orf74, ZNF534, ACTR3C, CHRNA5, CCDC73, NDUFA2, ZNF749, CRPPA, ATAD5, SPINK13, MMP13, CHURC1, AP1S3, MIPOL1, NME9, PTPRQ, SKIDA1, SGK3, KCNH5, KIF4A, WDR89, ZNF177, PCDHGA7, ZNF799, SP8, ALG10B, CCDC122, METTL21A, FAM111B, KCNMB3, PAX1, ARL17A, ZNF395, STEAP1B, SLC24A5, C19orf25, C11orf96, ZNF774, ADAMTS6, LRP1B, CST2, ZNF410, ZNF670, CSMD2, CD101, ZNF773, ESCO2, RPL36A, RUMY2, TRPV1, PCDHA6, ICOS, CCDC148, PTCD1, NEXMIF, TIFAB, ZNF813, TVP23C, FAM9C, ABCA13, RLN1, SHISAL2A, NANOG, DNMT3L, PGCKA1, GOLGA6L9, ZNF257, MOB4, PCDHGB1, AMY1A, TMEM140, PCDH15, GPRC6A, CXCL11, KLRC3, SLFN12L, UGT2B11, KICS2, CD1E, RTEL1, HTRA4, ZNF578, TSPAN10, LY6G6D, NPIPB5, BIVM, CCL3L1, CRCP, KRTAP5-8, ZNF626, PTCHD4, ZDHHC15, ZNF701, PIK3R2, ARHGEF18, ZNF324B, DMRTA2, MAP10, FBN3, IER3IP1, DNTT, POLR2M, ZSCAN20, SLC45A2, C5orf24, ZNF681, TMED7, GDF5, FAM90A1, SLCO5A1, ANG, SCLY, ZNF501, NUTM2G, DPPA5, PCDHB9, BDKRB1, ZNF718, NLRP9, IL12RB2, TICRR, CCL4L1, SARS2, IFNG, SLC18A1, ALX1, MRPS17, ZBTB12, TRIML2, TMEFF1, ZNF568, HOXA9, BCKDHA, MINDY4, PKD1L1, RGPD5, SOX1, RBM4, CHST4, ANO2, NDUFA11, C17orf67, BORCS8-MEF2B, ZNF425, XAGE1B, SLCO4C1, TBC1D3, PPAN, PTGR2, CTAGE4, KCNMB2, PCDHA3, COL10A1, UBE3D, SPNS3, MDGA2, NUTM2D, PSMB11, GATC, CD1B, BLOC1S5, RGPD1, TRDMT1, CFAP298, DDX47, ZFP69B, DCSTAMP, SPDYE6, SLC4A5, SYT10, EGLN2, ZNF583, SULT1A3, AMZ1, ZNF430, LIM2, LRAT, MSH5, GRM8, PRORP, CHRNA7, ENPP7, UQCR11, CYP7A1, SDHAF2, S100A5, ZNF714, LGSN, ATP12A, DNAAF10, PALM2AKAP2, MYO3B, CSMD3, CEP128, GABRG3, ZNF215, TERT, PAPPA2, SSX4, PDE11A, CENPA, ZNF587, FGF19, POU5F1B, NRG1, CD70, PHOX2B, NPR3, CLEC5A, USP49, TICAM2, ZNF20, ALK, OR51E1, SYN3, ZNF490, PCDHB13, PSG4, ZNF620, B3GNT4, WDR49, S100Z, TRPC5, UMODL1, KIAA0825, CMKLR2, ZNF619, ELL3, ZNG1F, ZNF221, CORO7, RGR, B3GNT5, CCDC144A, ZNF491, ITIH6, PCDHB8, MED12L, EDAR, BFSP2, WNT7A, LRRC37A2, RUMY1, ANKRD36B, RPE65, LIPT1, MKRN3, CCL22, ABCA4, ERVFRD-1, SPTA1, ZNF695, KCNA3, TET1, IBSP, GALR1, AP3S2, DPH6, TMPPE, SLX1B, HYAL4, PNMA8B, MFSD2B, PSG5, ZNF114, MPL, HUNK, PCDHGA4, ST8SIA2, FBXO10, ZNF98, NLGN4Y, TRIM59, ZNF559, VTN, IGFLR1, ANKFN1, PCDHA10, KIF25, DGKH, SEC16B, PCDHA1, ZNF717, DTWD2, POLQ, ZBTB8A, GBGT1, RAB42, ZNF571, USP51, SLC35A1, CENPI, ETFBKMT, INSM2, CHRFAM7A, DUSP19, STXBP4, MGAT4C, S100A7A, CFC1B, ACVR2B, FAHD1, H3C6, ITIH4, TRAPPC9, THEMIS, ZFP42, ZNF283, GMNC, ZNF483, BEND3, BACH2, SCAI, CLNK, ZNF716, ZNF233, IKZF3, PNMA6A, NBL1, H4C14, LRRC8D, HS6ST3, GPHRB, TRPM3, ALG10, KCNG4, VAMP2, ZNF557, DDTL, KIF14, TRIQK, DCX, C9orf85, THSD7B, ZNF678, RABGEF1, SIM1, ENAM, ATP6V0C, PTH2R, GP1BA, LMX1B, TCEAL1, FAM78B, FOXI2, ASB3, C11orf52, PRKG2, ISY1, TECTA, FBXL8, TLL2, ZNF358, TBC1D7, CFAP418, ZNF564, CCL17, GRIN3A, TRIM34, DCHS2, FOXP3, SEMA3E, NEIL3, HAPLN1, BBS1, DBX2, RUMY4, RBM34, VKORC1, ZNF169, RAB6C, NKAPD1, LRFN4, CNKSR3, ZNF658, MYH15, ZNG1A, MSTN, ZNF713, ZNF93, WDPCP, GIP, TTC24, SLIT1, MAGED4B, RIIAD1, BPIFA1, ZNF696, ZNF223, AICDA, CXCR5, KREMEN2, DNASE2B, MAGED4, INSYN2B, TCEANC, PCDHAC1, TRAT1, FANCB, RD3, QRFPR, ZNF286A, TRPM1, ESPNL, HEPHL1, ZNF845, ZNF460, GTPBP10, TNFRSF9, PCDHGB4, TIRAP

Column: 41388_2018_357_MOESM4_ESM.xlsx-8-Supplementary_data_8_GC-genes_that_are_not_expressed_in_germ_cells_until_after_the_spermatogonial_stage_n_69
Caption: Supplementary Dataset 1
Genes (57): INSRR, RGPD4, ZNF492, RTEL1, CXCL11, F2RL2, PCDHAC1, TRIML2, PCDHA6, GRM8, GDF6, KRTAP5-8, ARL17A, MFSD2B, CHRM3, C19orf25, TEDC2, OTUD7A, PCDHA10, CLNK, GDF5, PABPC4L, ZNF98, RUMY1, ZNF221, PCDHA3, SPDYE3, ASB3, ZNF324B, UCN2, PRAP1, PCDHB3, PCDHB9, LHX9, SIGLEC5, RNF183, ZNF284, PCDHB13, CCL17, ZNF718, ZXDA, DNASE2B, CLUL1, NME9, ZNG1F, MAGEA3, SVOPL, ZSCAN23, CRIP1, PCDHGB1, HELB, ZNF620, ACAD11, FAM90A1, SPC25, FAM9C, TNFSF11

Column: 41388_2018_357_MOESM4_ESM.xlsx-10A-Unnamed_1
Caption: Supplementary Dataset 1
Genes (13): KNL1, NEXMIF, SLC60A2, TESMIN, AFG1L, ETFBKMT, SGO2, FMC1, ABRAXAS1, SGO1, NEMP2, ETFRF1, MINDY4
